Paper: PMC11357116 (part 2 of 2)
Source: Rummagene, which extracts columns of genes from supplementary tables. Genes are given as human symbols even where the study used another organism, and not in the table's order.

Column: ppat.1012466.s017.xlsx-Annotation-Unnamed_11
Genes (1253): AAMP, ABCB10, ABCB7, ABCC4, ABCE1, ABCF3, ABHD18, ABRAXAS2, ACIN1, ACTG1, ACTR3, ADAM9, ADAR, ADGRE5, ADGRG5, ADH5, ADRM1, AFF4, AFTPH, AGFG1, AGPAT3, AGTPBP1, AHI1, AHSA1, AIDA, AIP, AKAP7, AKIRIN2, ALCAM, ALG10, ALPK1, AMDHD2, ANK3, ANKRD28, ANKS1A, ANLN, ANO6, ANP32A, ANP32D, ANXA3, AOAH, AP1S3, AP4B1, APOBEC3G, APOL4, APOO, APRT, AQP11, ARCN1, AREG, ARG2, ARHGAP15, ARHGAP18, ARHGAP26, ARHGDIB, ARHGEF12, ARID5B, ARL14EP, ARL5B, ARPC4, ARPC5L, ASCC3, ASF1A, ASH1L, ASRGL1, ATAD1, ATE1, ATF2, ATF3, ATF4, ATF6, ATF7IP, ATG12, ATG3, ATL3, ATMIN, ATP13A3, ATP2C1, ATP5F1B, ATP5MC3, ATP5ME, ATP5MG, ATP5PF, ATP6V0A1, ATP6V0A2, ATP6V1H, ATP8B4, ATR, ATRNL1, ATXN3L, AUH, AZI2, B2M, B3GNT2, B3GNT5, BAG2, BANF1, BANK1, BAZ1A, BCL2A1, BCL2L12, BCL2L15, BEX2, BIN3, BIRC3, BIRC5, BLVRB, BLZF1, BOLA1, BRAF, BRD7, BRIX1, BRWD3, BTBD7, BTBD9, BTG3, BYSL, BZW1, C11orf58, C1GALT1C1, C1QA, C1QC, C1orf50, C2CD5, C2orf42, C3orf38, C5orf24, CAB39L, CACNB2, CACYBP, CADM3, CALCOCO2, CALHM6, CALM2, CALR, CALU, CAND1, CANX, CAP1, CAPG, CAPN7, CAPRIN1, CAPZA2, CAPZB, CARD18, CARS1, CASP4, CASP7, CASP8, CBLB, CBLN3, CCDC117, CCDC14, CCDC174, CCL4L2, CCNK, CCNL1, CCNT1, CCNT2, CCPG1, CCT3, CCT4, CCT6A, CCT8, CD164, CD180, CD19, CD1D, CD274, CD36, CD47, CD53, CD69, CDADC1, CDC27, CDC40, CDC5L, CDC6, CDCA2, CDK12, CDK17, CDKL2, CDKN1A, CDKN2AIP, CDT1, CELF1, CELF2, CENPW, CEP43, CEP55, CETN3, CFAP298-TCP10L, CFLAR, CFP, CGAS, CHI3L1, CHMP4B, CHMP5, CHORDC1, CIAO2B, CISD1, CISD2, CKAP2, CLCN4, CLEC1A, CLEC1B, CLEC2B, CLEC4A, CLEC4D, CLEC4E, CLEC5A, CLEC6A, CLN5, CLP1, CLTA, CLU, CMPK2, CMTR1, CMTR2, CMYA5, CNBP, CNIH4, CNPY2, CNTLN, COA8, COMMD7, COPB1, COPS2, COPS4, CORO1B, CORO1C, COX7A1, COX7A2, COXFA4, CPB2, CPEB4, CPT1A, CREB3, CREBRF, CRELD2, CREM, CS, CSF2RA, CSK, CSNK1D, CST3, CTLA4, CTSA, CTSC, CTSH, CTSS, CXCL16, CXorf58, CYB5B, CYBB, CYBRD1, CYLD, CYP2J2, CYP51A1, DAAM1, DAP3, DARS1, DAZAP1, DCAF13, DCP2, DDIT3, DDOST, DDX18, DDX24, DDX39B, DDX3X, DDX5, DDX52, DDX54, DDX59, DDX6, DENND4C, DENND5B, DEPDC1B, DGAT1, DGKH, DHX58, DHX9, DIAPH3, DLGAP4, DMXL2, DNAAF4, DNAJA1, DNAJA4, DNAJB1, DNAJB4, DNAJC13, DNAJC2, DNAJC7, DNPEP, DOCK4, DOCK7, DONSON, DRAM1, DRG1, DTWD1, DTX3L, DYNC1H1, DYNLT1, DYNLT3, DYRK3, DYSF, E2F6, ECPAS, EDRF1, EEF1E1, EIF2A, EIF2AK2, EIF2B3, EIF4E2, EIF4G1, EIF4G2, EIF4G3, EIF4H, EIF5AL1, ELK4, ELL3, EMC3, EMC6, EMG1, EMILIN2, EMP1, ENAH, ENDOD1, ENTPD1, EP300, EPG5, EPRS1, EPS15, EPSTI1, ERAP1, ERAP2, ERCC8, ERGIC2, ERLEC1, ERP29, ERP44, ERVW-1, ESD, ETNK1, ETS2, EVI5, EXOSC4, EXOSC8, EZR, F2R, F5, FAH, FAHD2A, FAM114A2, FAM199X, FAM217B, FAM32A, FAM8A1, FAS, FASTKD2, FBXO22, FBXO28, FBXO7, FCF1, FCGR3A, FCHO2, FCHSD1, FCHSD2, FCN1, FDXACB1, FGD4, FH, FHL1, FKBP14, FKBP5, FMR1, FNBP4, FNDC3A, FNIP1, FOS, FOSL2, FOXN2, FOXS1, FTSJ3, FUBP1, FUCA2, FUNDC1, FXR1, FYB1, FZD4, GADD45B, GADD45GIP1, GAK, GALK1, GARRE1, GARS1, GATAD1, GBP1, GBP2, GBP5, GBP6, GCH1, GCLC, GCLM, GEMIN4, GFUS, GGPS1, GIMAP4, GK5, GLOD4, GM2A, GNB2, GNB4, GNL3, GOLGA7, GOLPH3, GOSR1, GPBP1, GPBP1L1, GPR88, GRAMD1C, GRB2, GRINA, GRIPAP1, GRPEL1, GSAP, GSPT1, GSTO1, GTF2A2, GTF2E1, GTF2H1, GTF2H2, GTF2H3, GZMA, GZMB, H1-3, H2AC12, H2AC13, H2BC21, H2BC5, HACD2, HACD3, HAVCR2, HAX1, HBM, HBS1L, HDLBP, HELLS, HEPACAM2, HERC5, HERC6, HIPK2, HLA-DQA1, HNRNPA2B1, HNRNPA3, HNRNPC, HNRNPF, HNRNPH1, HNRNPH3, HNRNPL, HNRNPM, HNRNPR, HNRNPU, HOMEZ, HSBP1, HSDL2, HSP90AB1, HSP90B1, HSPA4, HSPA5, HSPA9, HSPB1, HSPD1, HSPE1, HSPH1, HUWE1, HYOU1, HYPK, IDH3A, IDO1, IFI30, IFI35, IFI44, IFI44L, IFI6, IFIH1, IFIT1, IFIT2, IFIT3, IFIT5, IFITM1, IFRD1, IGSF6, IL15RA, IL18R1, IL18RAP, IL1R2, IL1RAP, IL2RG, IL4R, IL7R, INHBA, IRAG1, IRAK4, IRF1, IRF2, IRF3, IRF7, IRF9, ISG15, ISG20, ISG20L2, ITGA1, ITPRID2, ITSN1, JAK2, JMJD4, JMJD6, JUN, KAT2A, KCNK1, KCTD1, KDM1B, KDM2A, KDM5C, KDM6A, KIAA0232, KIAA0513, KIAA0825, KIF15, KIF4A, KLF10, KLHL3, KLHL8, KMT2D, KNOP1, KPNA2, KPNA4, KPNA6, KRR1, KRTCAP2, KTN1, KYNU, LAG3, LAMP2, LAMTOR2, LAP3, LARP7, LAYN, LCOR, LCP1, LCP2, LGALS1, LMNA, LMNB1, LONRF3, LPCAT2, LRIG2, LRRC69, LRRK2, LRRN3, LSAMP, LSM4, LTF, LTN1, LTV1, LY6G6D, LY96, LZIC, M6PR, MAFG, MAIP1, MAK16, MANF, MAP3K2, MAP3K7, MAPK14, MAPKAPK2, MAPKAPK5, MARCHF7, MAT2A, MAT2B, MBNL3, MBTD1, MCL1, MCM10, MCM2, MCM4, MCTP2, MCTS1, MCUR1, MDM4, MED13, MED21, MED6, MEF2A, MEIS1, METTL1, METTL15, METTL17, MFAP1, MFN1, MGAM, MGARP, MICA, MIEN1, MIER3, MITD1, MITF, MMADHC, MNS1, MON2, MORC3, MOV10, MPHOSPH10, MPHOSPH6, MPI, MRC1, MRE11, MRGBP, MRI1, MRPL19, MRPL2, MRPL21, MRPL22, MRPL24, MRPL32, MRPL35, MRPS14, MRPS18C, MRPS22, MRPS23, MRPS24, MRPS30, MRPS31, MSL1, MSRB2, MT-ND2, MT1A, MTCH2, MTIF3, MTREX, MTSS1, MTX2, MVB12A, MVP, MX1, MX2, MXD1, MYC, MYCBP2, MYD88, MYNN, MYOF, MZT2A, N4BP1, NAA25, NAA50, NABP1, NACC2, NADK, NAF1, NAIP, NAMPT, NCAPG, NCAPH2, NCF1, NCOA4, NDEL1, NDUFA5, NDUFAF3, NDUFB1, NDUFB2, NDUFB6, NDUFS8, NDUFV2, NECTIN2, NEDD4L, NEK9, NETO2, NEXN, NF1, NFAT5, NFE2L2, NFKB1, NFKB2, NFKBIA, NFKBIZ, NGRN, NIFK, NIN, NKAP, NLRP3, NME1-NME2, NMI, NMNAT1, NMT1, NOAZFP, NOC2L, NOD1, NOL8, NOL9, NOLC1, NOP14, NOP58, NPAT, NPM1, NSA2, NSDHL, NSL1, NUB1, NUBP1, NUCLEOLIN, NUDT21, NUDT8, NUFIP2, NUMB, NUP133, NUP153, NUP160, NUP35, NUP85, NUPR1, OAS1, OAS2, OCIAD1, OGFRL1, OLA1, OLR1, OPA1, OSGEPL1, OST4, OTUD4, P2RX4, P2RY13, PAAF1, PAFAH1B1, PAK1IP1, PAPOLA, PARK7, PARM1, PARP14, PARP8, PARP9, PBK, PCGF1, PCNA, PCNX4, PDCD1LG2, PDE12, PDE3B, PDE4B, PDE5A, PDIA3, PDK4, PDXK, PECAM1, PET100, PEX3, PGAM5, PGK1, PGLYRP1, PHACTR1, PHAX, PHF11, PHF14, PHF19, PHF21A, PHF6, PHPT1, PIAS1, PIERCE2, PIK3AP1, PIK3CG, PIN1, PITPNB, PKM, PLA2G4A, PLAC8, PLEK, PLIN2, PLOD3, PLSCR1, PMEPA1, PMPCA, PNPT1, POLDIP2, POLE3, POLR1C, POLR1D, POLR1G, POLR1H, POLR2E, PPAN, PPID, PPIE, PPM1H, PPP1R15A, PPP1R15B, PPP1R2B, PPP2CB, PPP2R2A, PPP3CA, PPP4C, PPP4R2, PRDM1, PRDX5, PREP, PRKAG1, PRPF19, PRPF3, PRPF4, PRPSAP1, PRR13, PSEN1, PSG6, PSMA3, PSMA4, PSMA5, PSMA6, PSMA7, PSMB10, PSMB2, PSMB3, PSMB5, PSMB8, PSMB9, PSMD10, PSMD11, PSMD12, PSMD14, PSMD2, PSME1, PSME2, PSMF1, PSTPIP2, PTGES3, PTGS2, PTK2B, PTPN1, PTPN2, PTX3, PWP1, PWWP2B, PXK, PYHIN1, QKI, QRSL1, QSER1, RAB10, RAB12, RAB18, RAB1A, RAB21, RAB33A, RAB3IP, RAB8A, RAB8B, RABGEF1, RAD23B, RALGPS2, RANBP1, RAP1B, RAP2C, RARS1, RASA2, RASGEF1B, RASGRF1, RASSF4, RB1, RBBP4, RBBP7, RBBP8, RBKS, RBM10, RBM17, RBM18, RBM43, RBM45, RBM5, RBM8A, RC3H1, REL, REPS2, RETN, REX1BD, REXO2, RHBDD1, RHOA, RIC1, RICTOR, RIGI, RIOK3, RLIG1, RMC1, RNASEH2B, RNASEL, RNF13, RNF19B, RNF213, RNF24, RNF8, RNPC3, RPAP2, RPAP3, RPF1, RPF2, RPIA, RPL26L1, RPP30, RPP38, RPS15A, RPS27, RRBP1, RRM2, RRN3, RSAD2, RSL1D1, RSL24D1, RSPRY1, RTN4, RTP4, RTRAF, RUSC1, RYBP, S100A12, S100A8, S100A9, SAFB, SAMD9, SAMHD1, SAMSN1, SANBR, SAP30, SARS1, SAT1, SAXO6, SBDS, SCLT1, SCPEP1, SCYL2, SDE2, SDF2, SDHB, SEC11C, SEC31A, SEC61G, SELENOI, SELENOS, SENP1, SEPHS2, SERF2, SERPINB3, SERPINI1, SERTAD1, SETX, SF3B4, SFPQ, SGK1, SH3GLB1, SHFL, SHISA5, SHMT2, SIRPA, SKA3, SKAP2, SKIC3, SKIL, SKP1, SLA, SLAIN2, SLC11A1, SLC15A3, SLC16A1, SLC17A9, SLC18A1, SLC25A17, SLC25A20, SLC25A26, SLC26A8, SLC28A3, SLC30A5, SLC35B1, SLC35F5, SLC38A4, SLC39A12, SLC39A3, SLC46A3, SLC4A1AP, SLC8A1, SLFN11, SLFN12, SLFN14, SLMAP, SMARCA5, SMCR8, SMG1, SMYD3, SNAP23, SNRNP27, SNRPB2, SNRPC, SNRPD2, SNRPD3, SNRPG, SNX16, SNX3, SNX6, SON, SOS1, SP100, SP110, SP140, SPAG9, SPART, SPATS2L, SPC24, SPCS2, SPIRE1, SPTAN1, SPTLC1, SRA1, SRCAP, SRI, SRP19, SRP54, SRP72, SRRM2, SRSF7, SSB, SSBP1, SSR3, ST13, STAM2, STAT3, STAT4, STAU1, STEAP4, STEEP1, STIL, STIP1, STK3, STOML2, STRADB, STX11, STX17, STX8, STXBP2, SUCO, SUDS3, SVIL, SYNPO2, TAF1A, TAF4B, TANK, TAOK1, TAP1, TAPBP, TAPBPL, TAPT1, TARDBP, TARS1, TASL, TBC1D15, TBC1D2B, TBCK, TBL3, TCF7L2, TCN1, TCP1, TDP2, TDRD7, TENT4A, TENT5A, TET2, TEX2, TFB2M, TFDP2, TFEC, TGFB2, THG1L, THNSL1, TIAL1, TIFA, TIMM17B, TIMP1, TIPARP, TIPRL, TLK2, TLR2, TLR3, TLR4, TMA16, TMBIM1, TMBIM6, TMCO1, TMED1, TMED5, TMEM126A, TMEM131, TMEM144, TMEM258, TMEM50A, TMEM59, TMEM65, TMEM69, TMEM97, TMF1, TMOD3, TMTC4, TNFAIP3, TNFSF10, TNFSF13B, TNIP1, TNPO1, TOP1, TOPORS, TOR1AIP1, TOR1AIP2, TPM3, TPM4, TPX2, TRA2B, TRAFD1, TRANK1, TRAPPC1, TRAPPC6B, TREX1, TRIM23, TRIM25, TRIM26, TRIM34, TRIM37, TRIM38, TRIM5, TRIM59, TRIP11, TRIP13, TRMT1L, TRMT6, TRNT1, TRPC1, TSLIG3A, TSPAN17, TSPAN6, TTC4, TTK, TTN, TUBA1B, TUT7, TXNIP, TXNL1, TYW3, U2AF1, U2SURP, UBA1, UBA5, UBA52, UBA7, UBALD2, UBB, UBC, UBD, UBE2B, UBE2D1, UBE2H, UBE2J1, UBE4A, UBR1, UBR3, UCHL3, UCHL5, UFM1, UGCG, UHRF1, UNC50, UPF2, UQCRB, UROD, USO1, USP14, USP25, USP3, USP34, USP47, USP48, USP5, UTP20, UTP3, VAPA, VASP, VAV3, VBP1, VCPIP1, VDAC1, VEGFA, VMP1, VPS13B, VPS29, VPS4B, WAC, WAPL, WARS1, WASF2, WASHC4, WDCP, WDFY3, WDR12, WDR18, WDR26, WDR33, WDR36, WDR48, WDR75, WHAMM, WIPF1, WLS, WTAP, WWTR1, XAF1, XIAP, XPO1, XPOT, XRCC2, XRN2, XTBD1, YAE1, YBX1, YWHAG, YWHAQ, ZBTB20, ZC3H12C, ZC3H7A, ZC3HAV1, ZCCHC2, ZDHHC13, ZDHHC17, ZFC3H1, ZFP36, ZFYVE16, ZNF277, ZNF638, ZNF639, ZNF689, ZNF706, ZNFX1, ZNG1E, ZNHIT1, ZNHIT3, ZRSR2, ZSCAN21, ZWILCH
